Paper: PMC11945884
Gene lists read by software from the paper's tables and supplementary files (Rummagene). Names were converted to human gene symbols, whatever the organism studied; row order is not kept.

Column: sensors-25-01638.nxml-Table_2-ID
Genes (8): ATP5PF, F10, F2, F3, F5, F7, F8, F9

Column: sensors-25-01638.nxml-Table_5-ID_2
Genes (7): ATP5PF, F11, F12, F3, F5, F8, F9
